Source: Rummagene, which extracts columns of genes from supplementary tables. Genes are given as human symbols even where the study used another organism, and not in the table's order.

Genes (11): GAPDH, EMP1, RAET1E, CDKN2B, ACSS1, APCDD1, QPRT, CDKN1A, RPL23A, DUSP5, EIF4E2
Column: cddis2017328x1.xlsx-Sheet1-Table_1_Sequence_of_primers
Caption: Click here for additional data file

Paper: PMC5596537
